Paper: PMC5802158
Gene lists read by software from the paper's tables and supplementary files (Rummagene). Names were converted to human gene symbols, whatever the organism studied; row order is not kept.

Column: mmr-17-03-3473.nxml--Gene
Caption: 5 DEG-centered sub-networks were identified (Fig. 5A-E) and significantly enriched in 3 GO functions (**Table II**)  Sub-networks from protein-protein interaction network150.60.4963.00×10−3MAFKJUNDDIT3CEBPGMAFGNFAC2FOSL1FOSFOSL2ATF3JUNBBATF3ATF7ATF2BATFGO:0043565~sequence-specificDNA binding
Genes (9): ADH1C COL5A2 MMP16 MYL9 NUFIP2 PLN SORBS1 SOX4 TWIST1

Column: mmr-17-03-3473.nxml--Sub-network_1
Genes (8): CDC5L CDC6 MCM10 MCM2 ORC1 ORC2 ORC4 ORC5

Column: mmr-17-03-3473.nxml--Sub-network_2
Genes (14): ATF3 ATF5 ATF7 BATF BATF3 CEBPA CEBPB CEBPD CEBPE CEBPG CREB3 DBP DDIT3 HLF

Column: mmr-17-03-3473.nxml--Sub-network_3
Genes (8): CDC6 CDK6 MCM10 MCM2 ORC1 ORC2 ORC4 ORC5

Column: mmr-17-03-3473.nxml--Sub-network_4
Genes (15): ATF2 ATF3 ATF7 BACH2 BATF3 CEBPG CREB3 DDIT3 FOS FOSL1 FOSL2 JUN JUNB MAFG MAFK

Column: mmr-17-03-3473.nxml--Sub-network_5
Genes (14): ATF2 ATF3 ATF7 BATF BATF3 CEBPG DDIT3 FOS FOSL1 FOSL2 JUN JUNB MAFG MAFK
